Paper: PMC12385295
Source: Rummagene, which extracts columns of genes from supplementary tables. Genes are given as human symbols even where the study used another organism, and not in the table's order.

Column: genes-16-00909.nxml-Table_1-Gene
Genes (9): CALCR VEPH1 FSTL1 MEIKIN HBB URAD MITF MYO3B HSD11B1L
